Gene lists read by software from the paper's tables and supplementary files (Rummagene). Names were converted to human gene symbols, whatever the organism studied; row order is not kept.

Genes (244): ABHD6, ACOX2, ACP4, ACTL10, ADCY4, ADCY9, AHDC1, AMTN, APPBP2, ATF7, ATP2B4, ATXN10, AVPI1, B3GNT8, BABAM1, BCL11B, BEND5, BMAL1, BST2, C4orf36, C9, C9orf50, CA10, CACNA1E, CANT1, CARM1, CBX4, CCNK, CD24, CD274, CDK5RAP3, CHD6, CISD3, CLDN1, CLDN16, CLDN18, CLIC5, CLSTN1, COA6, COL4A6, COLGALT1, CPNE6, CSF3, CSTF3, CTNNBIP1, CTSE, CTSK, CUL2, CYTH1, DAG1, DEPDC7, DHRS3, DPF1, DR1, DTX1, DYNC1H1, E2F1, EEFSEC, EFCAB13, EMILIN3, EPHA3, ERBB2, ESRRG, EXOC6B, EYA2, F2, FGFBP1, FGFR3, FHAD1, FLNB, FLRT3, FMO2, FMO4, FOXA1, FOXE1, FOXP2, GALNT3, GAMT, GATA2, GJA3, GNRHR, GOLGA8M, GPR3, GPR62, GRB7, GRIK4, GTPBP3, GTPBP8, H1-2, H1-4, H1-6, H2AC6, H2AC7, H2AC8, H2BC5, H3C4, HAUS8, HDAC4, HEATR6, HEMGN, HLA-A, HLA-DQB1, HLA-F, HLA-G, HMSD, HNF1B, HSPA2, IER5, IGFBP6, IL1RAP, IL9R, INSL4, JPH2, KANK2, KAZALD1, KCNK1, KCTD6, KLF12, KLF5, KRT13, KRT32, KRT37, KRT38, LGALS3BP, LIPG, LPIN3, LYSMD1, LZTS2, MAML3, MAP3K6, MARCKS, MARVELD1, MBTD1, MIEN1, MMP1, MMP12, MMP13, MMP17, MMP27, MRPL43, MRPS28, MSANTD3-TMEFF1, MTRES1, MVB12A, NCBP1, NECAB3, NFIA, NKX2-2, NR4A2, NR4A3, OR7D4, OSBPL7, PALLD, PBX1, PCGF2, PCYOX1L, PDCD1LG2, PDE4D, PDE7A, PDHB, PDSS2, PEBP1, PGLS, PGS1, PHTF1, PNMT, POLR2L, POU3F1, PPP1R14A, PPP2R5C, PRR15L, PSKH2, PSMD8, PTGES, PTPN13, PTPN22, PTPRC, PXMP4, RAB7B, RASAL1, RFC3, RGL3, RICTOR, RINL, RLN1, RLN2, RNF181, RNFT1, RPLP2, RPP14, RPS6KB1, RSBN1, RUNX2, SCN2A, SCN3A, SERPINB2, SERPINB7, SH3GL3, SLC10A6, SLC26A9, SLC2A10, SLC45A3, SNRPD1, SNTA1, SOAT2, SOCS3, SOX2, SPINT2, SPRED3, STAT4, STS, TACC3, TAOK3, TARBP1, TBC1D3F, TCP11L1, TEX10, TLR4, TLX1, TMEM129, TMEM207, TMPRSS11A, TMPRSS11D, TP53TG3, TSLIG3C, TSPAN4, TTPAL, TUBD1, UQCRHL, USE1, USP32, VMP1, WASF2, WDR87, WDTC1, WRAP73, YIPF2, ZBTB1, ZBTB25, ZBTB7C, ZNF280A, ZNF317, ZNF343, ZPBP2
Column: 13059_2023_2926_MOESM1_ESM.xlsx-Table_S4-name
Caption: chimeric sequences from TCGA cases (see the “Identifying HPV integration sites” section; Additional file **1**)  Additional file 1: Supplemental tables

Paper: PMC10294493
